Paper: PMC7561379
Gene lists read by software from the paper's tables and supplementary files (Rummagene). Names were converted to human gene symbols, whatever the organism studied; row order is not kept.

Column: fonc-10-587343.nxml--Gene_symbol
Caption: used as candidates to build prognostic prediction models by multivariate Cox regression analysis (Supplementary **Table 2**)  Information of AS events used for construction of the final prognostic modelSLC29A2PKP4ZFP90SMC4CCDC142CEP57L1S100A6TRAF4ZBTB8ACHD9SRSF7RAD51CRPLP2WASH4PTHAP5STRA6MOV10L1
Genes (16): CCDC142, CEP57L1, CHD9, MOV10L1, PKP4, RAD51C, RPLP2, S100A6, SLC29A2, SMC4, SRSF7, STRA6, THAP5, TRAF4, ZBTB8A, ZFP90

Column: Table_2.DOCX-0-Supplementary_Table_2_Information_of_AS_events_used_for_construction_of_prognostic_models_for_seven_different_types_1
Caption: were used as candidates to build prognostic prediction models by multivariate Cox regression analysis (**Supplementary Table 2**)  Click here for additional data file
Genes (65): ADGRA2, ALPK1, AP3B2, AP4B1, ARMC5, C16orf46, CACTIN, CCDC142, CCDC66, CCDC88A, CEP57L1, CHD9, CLDN10, CMC2, COLEC11, CUX1, DNM1, ECHDC2, EMID1, EXO5, FAM124B, FBF1, FCGR3A, FGFR1, FOXO4, GBP3, GNAQ, GSTM2, GTPBP10, HOXA1, INPP5B, KHK, LUC7L3, MACROH2A1, MOCS2, MOV10L1, MTCL1, NOL8, NT5C2, P4HA1, PKP4, PLEKHG2, PTCHD4, PTK2, RABL2B, RAD51C, RPLP2, RPS20, S100A6, SHTN1, SLC29A2, SMC4, SRSF7, STMN3, STRA6, THAP5, TM4SF19, TRAF4, TSTD2, UBXN2A, XBP1, ZBTB8A, ZFP90, ZNF23, ZSCAN5A
